Paper: PMC9708595 (part 3 of 25)
Source: Rummagene, which extracts columns of genes from supplementary tables. Genes are given as human symbols even where the study used another organism, and not in the table's order.

Column: 41380_2022_1621_MOESM2_ESM.xlsx-S1-gene_sets-GABA1
Caption: All **1**  Supplementary tables
Genes (1398): RFX1, DELE1, AADAT, SHISA9, BRINP2, PLEKHM2, ZNF775, NRIP3, PAK3, MOSPD3, TXNDC15, PDHA1, B3GAT3, LGALS8, TAC1, ACTL6B, TBCK, AFAP1, PYGO1, BPNT1, RNF180, BACH2, TLCD3B, OPRM1, PPP2R5D, ANKRD30BL, ATP2B3, ZNF718, GTPBP3, C5orf22, SH3KBP1, CYP2R1, RAB6B, CHRNB2, FBXO44, JPH3, WDR27, EXD2, CAAP1, COL25A1, SMARCA2, CADPS, FHOD3, GLRB, TOP1MT, ANK1, PLCH1, EOGT, STX1B, MAEA, ENO2, NAP1L3, HELLS, GTF3C1, CCNB1IP1, DENND5B, PDE4D, CHRNA4, STARD9, NEGR1, NPAS1, ATPAF2, PLA2R1, AHR, KCNC1, C20orf203, SCN1A, ACVR2B, ATP6V1B2, PPIP5K1, NDN, NMNAT2, USP48, WDR59, E4F1, LONP1, OGFOD3, FBXO42, ZNF175, SFXN4, CDK16, GK, IL1RAPL1, CNTNAP1, OSBPL6, RGS11, MRRF, EFR3B, LETM2, SMC2, IL11RA, ELOVL6, MRPS22, SYNPR, RNF126, DUSP26, MBTPS2, GPR176, MCF2, RAB24, DNAJC11, TAFA2, FAXC, ATP8A2, DISP2, ST8SIA1, SULT4A1, RIPPLY2, RAB3C, AMH, ASIC2, GLIPR1L2, TOMM40L, HUNK, GABBR2, WIF1, TSPAN7, DNAJC28, MARK1, GRIA3, CCDC184, SLC35A1, DENND1B, RSPO3, LRRC8B, CNTNAP3B, EFR3A, NOL4, SPINT2, SCG2, MYPOP, PDIK1L, DACT3, CACNB4, SLC38A7, PARP11, DDX20, ARMCX4, CRABP2, ABLIM1, AKAP1, DIS3L2, SLC6A1, CHD6, EMSY, GABRB2, PLD5, MICAL1, RAB3B, SETD7, AP3M2, SMPDL3A, TMEM130, TMEM127, GNAS, COL12A1, RBMS3, SLC4A3, MORN4, THAP12, RUSC2, SUSD1, SNTG1, MCC, NSG2, PNMA3, FBXL6, HSBP1L1, HECW2, LPCAT4, FAM3C, LYSMD4, ELAVL2, YPEL3, DNA2, CCZ1B, MUC20, RUSC1, GPHN, LYPLA1, DCTD, LRRTM3, EPRS1, ZNF425, NME6, ZCCHC12, REV3L, CACNA1D, PTPRO, ZNF576, LRRC4, UPF3B, MGAT4C, COMMD2, MEGF8, CLEC16A, ATG9B, RUNDC3B, MAP10, PHF20L1, HDAC10, GNB5, MAPKBP1, ALDH5A1, ANKS6, HS6ST1, ATP5PB, HMGCLL1, ASPHD2, EPHB6, MTSS1, TBC1D7, GPR83, GABRA1, XPOT, METTL6, SGSM3, SYNGR1, ZNF385D, C15orf61, ARHGDIG, SETD1B, NCAPH2, UCHL5, CTIF, TCEA3, LRRC37A3, ALKBH6, SPTB, ZMAT4, ANKRD34A, RTL5, SEL1L3, ECM1, CX3CL1, MEF2C, CDKN2AIP, PRR12, ATG4D, CTPS1, HECTD3, L1CAM, CAPN5, SEMA6C, DFFB, ROBO2, SLC35F3, ATP6V1G2, HAT1, DCX, NDST3, MAP7D1, INSYN1, SLC25A22, ACADSB, DOK4, NRXN2, ADGRL3, ENTREP3, PVR, ME3, ZNF493, ALG5, PLEKHA1, ANKRD50, OGDHL, ELOVL4, LGMN, STAC2, MAN1A2, SYT15, VSTM2A, CTDNEP1, PRIM1, STXBP6, KIAA1217, FNDC5, VAMP2, U2AF1L4, ZFP28, TAC3, PPP2R2D, CGN, PIP5K1B, WASF3, JADE2, KCNC2, ABCF3, ABAT, NSG1, ZNF250, ABCA9, DNAJC4, LRRFIP1, MDH1, TMEM25, ATG16L1, GPR61, GAD1, NAALAD2, SEZ6L2, PPM1K, NT5M, PDE3B, CRTAC1, PNMA8A, SGSM1, HRH1, GSDME, TCEAL6, ZDHHC13, HYLS1, CHRM3, SLC25A44, DOCK3, HDX, THY1, SYT13, AGL, LGI3, STS, PLCE1, VWA5A, ASB13, CLSTN3, FBLL1, ECE2, MANEAL, TFR2, TRIM25, RBP4, PEG3, ADCY2, CERS6, PUSL1, B3GALNT2, CDO1, USP9Y, RAB37, PTPRN, SLC17A5, CUX1, PPME1, LRRTM4, SFI1, TUBE1, CDK5R2, CITED2, ZNF536, POLR2H, FADS6, LARP1B, TAMM41, THUMPD2, TOX2, NRSN2, DLGAP1, STH, MAP2, RFXAP, LYSMD2, ABCB10, CTSL, UBE2T, PANK1, LMBR1, IQSEC1, KCNT1, LIN52, TVP23A, WFDC2, TMEM179, SLC35F1, ATP1B1, ABCB9, SLC4A10, MTRFR, RCE1, KIFAP3, RASA1, DLX1, VSTM2L, CDH13, CTNNAL1, OCEL1, PPIP5K2, GABRG2, SLITRK3, CXXC4, POSTN, PAK6, MEPE, VDAC3, CCNI, PTPRM, PDSS1, PLXNA4, FLRT3, KLHL5, KCND2, SLC25A12, NCOA3, TM6SF1, GNB1L, ATP1A3, DPP10, EIF2B5, DIPK1B, PFKM, AAK1, DHPS, SYT14, RWDD2A, MMP24, ZNF32, WDR19, BEND6, TRAPPC14, DPH1, EFHD2, TRERF1, KIAA0513, RIMS4, SNCB, SCN2A, AGAP4, KCNMA1, PTS, ATP2A2, FSD1, HCN3, PRPSAP1, VWA8, C3orf18, SV2A, PGBD1, PPP2R5E, AP3B2, IQSEC3, FASTKD1, FSTL5, PDZRN3, GAS2, CCDC174, AKAP7, TFAP4, KCNC3, SETD6, LRRC4C, WDR83, NTAN1, C1QL1, NIPSNAP3B, DNAJC18, TMEM178A, ADGRL2, FRRS1L, WLS, CHRDL1, ISCU, CD99L2, GSTK1, RNF207, ARX, RIPOR1, ARHGAP12, EML6, KCNMB3, SNPH, PXYLP1, TSEN2, NEXMIF, INPP5J, DFFA, VAV2, GALNT11, ACBD5, PCDH11Y, CADM3, SLC9B2, UPP1, SCAP, SOX11, SMIM43, MGST3, CRAMP1, SLC43A2, PIGX, MAP3K21, CYP4X1, PGP, TTBK2, GRIP2, L2HGDH, HSPA4L, ALKBH8, TMX2, KCNA2, ADCYAP1R1, ICA1, STOML1, PHLPP2, VAMP1, CLEC2L, BICDL1, RIMS3, USP36, SYT3, TSPAN13, SOX6, TLE5, MUL1, GPRASP2, SCNN1D, NHS, DDX51, UNC119, LANCL1, DGKD, ELP6, C9orf72, PLEKHO1, VGF, INPP5E, ZNF280B, KLHL17, PATJ, SLC24A2, MAPK9, NPY, GARNL3, WWC2, ZNF449, STMN2, SRCIN1, MYRIP, ALDH18A1, ABCA5, CALB1, CACNG2, DRP2, DNAJC9, MAP7D2, SNCG, PCDH11X, TRIM16, FASTKD4, TENM2, NIPSNAP1, ZNF48, KCNIP2, SLC16A10, SH2D3C, GRIN1, VPS9D1, TTC21B, SNAP91, TENM3, MPPED1, FN3K, ATP8B2, SVOP, TMTC1, VWC2, GRIN2B, UBXN2B, GDAP1L1, SST, CHD5, CYTH3, HCN1, TTC39B, TRNP1, LASP1NB, RIMS2, MPV17, NKIRAS1, PARP16, LDAH, HSPA12A, SLC2A11, CLDN12, PITPNM3, SDK1, DHRS11, AMN1, IGF1, CARS1, NPPC, FAHD2B, SHROOM2, STEEP1, SHC2, EVL, CERS5, EPB41L1, LETMD1, TENM1, ARL6IP5, GLS2, NALCN, RAD1, PHF1, SYNGR3, GALNT17, REXO1, FMN1, FZR1, PPFIA3, CHRD, SACM1L, PLD6, CENATAC, PECR, PTDSS1, ZNF142, RFX7, TMEM132D, SPOPL, GDPD5, FNBP1L, UNC5D, NANOS3, MAP1LC3A, NCR3LG1, C17orf75, SLC45A4, FGF17, ETFDH, KMT2A, IDH3A, DNMBP, GLCCI1, TAF4B, SLC25A39, AFF2, WDR75, TMEM178B, ITGB1BP1, ZNF512B, EPS8L2, RUNX2, ITSN1, CARMIL3, AMOTL1, TMEM120B, CCNA2, EPHA6, ZNF385B, TRANK1, AGPAT1, PEX1, KLF12, LRFN1, INA, ABCG4, KDM5C, ISCA1, MAP3K9, PTPRD, NACAD, RNF157, RAB27B, KLHDC9, ANKS1A, CDH18, PRKCE, TMEM63C, CPLX1, COL4A2, ARMCX3, HS3ST1, MGAT3, DNAJC5, TCTN2, ZC3HC1, NQO2, GOLGA3, MOAP1, ACO1, ANKRD26, HERC6, FBLN7, PDE10A, TMEM132C, PKNOX2, C1orf167, SH3PXD2A, RSPO2, GABRD, NPTN, PLPPR5, AJAP1, TMEM69, SEPTIN6, MTMR6, RGS17, SCG5, TTN, TMEM131L, ERBB4, VSTM2B, C6orf136, EBP, VMA22, ASXL1, GRK3, COQ6, RPS6KA2, FGF9, MTFR1L, KLC2, FRAS1, MLEC, NELFB, SPATS2L, SGTB, SH3RF3, RTL6, MTMR4, VWA5B2, TMEM151B, GAD2, FBXL15, PODXL2, ZNG1E, AARS2, PNMA2, TMEM65, PDIA2, HIRA, PAK5, TOP3A, CENPV, MROH1, GSR, DDX19A, BIVM, CLN6, GRWD1, GALNT14, CACNA1C, NEFH, LRFN5, SMYD3, USP20, RALGPS1, HDAC3, TARBP2, COPG2, PRKRA, CLDND2, COL7A1, HINFP, MTG1, TRPM2, POLR3A, MYH14, RNF168, MTCL1, RAB39B, PRCD, NETO2, RCAN2, NXPH1, TMEM74B, BDH1, ANKRD24, CCR10, PPP1R26, NR2C1, CACNA1A, SLC50A1, MANF, PANX2, KCNH2, TASP1, ZNF804A, YBEY, PDZD8, NOS1, ARSG, TMEM191C, FRMD5, SCN1B, GNE, EFNA5, CKMT1B, POM121C, ANOS1, RECQL4, WDR47, ZGLP1, PNKD, SLC4A8, JHY, KCNA3, FAM184B, MAF, DHRS1, LRRTM1, MYT1L, ERP44, JARID2, CACNA1G, PIF1, CAMK1G, RABEPK, LAPTM4B, TMEM132B, DYNLL2, OCIAD2, OSBPL9, UCKL1, LHX6, CD83, HYPK, ADCK2, KLC4, KHDRBS2, PCGF1, ABTB3, SLC5A3, FCHO1, NETO1, SMARCD3, CDK5, SNRPN, HEXB, NTN4, CNPPD1, SEC24C, GLIPR1, XKR6, CCKBR, ZNF641, DUSP12, PGAP4, EML2, ASPDH, NKRF, ACSL6, ZDHHC18, VSNL1, USP11, RHBDL1, GHR, STK40, CNTNAP2, DGCR2, ABCC8, DRC4, SLC41A2, BID, C1orf174, PTPRT, BET1L, METAP1D, FAIM2, CNTNAP5, VPS26C, PTPN5, PHF7, ARL4C, NSMCE3, SYT1, CAMK2N2, CORO2A, RASL10B, RASGRP2, TMEM108, OSBPL3, PAWR, MAP2K3, MYO1B, GUCY1A1, SCRT1, FAM20C, CAMSAP3, FAM219A, SPRN, MAST4, FAR2, GNPNAT1, ZNF41, ZNF124, FBXO16, URGCP, IRS1, MTARC2, FAM135B, CYREN, THEM4, PLCD4, ZNF883, CTSA, STK36, ENTPD3, GIT2, CHGA, ANO4, SRRM4, FXYD6, SYP, NRXN3, RBM18, GRIK1, CUX2, AMIGO1, ZNF33B, ASTN2, TRIM26, HRH3, DDX19B, CDC7, SATB1, KAZN, SLC9A5, SAMD10, ARHGAP20, TTC9, ACP6, CYGB, QRICH2, IKZF4, GRIN3A, ST3GAL3, PRPF40B, SIDT1, NAP1L5, ANKRD16, DIRAS1, SPOCK3, SRRM3, QPRT, DTNB, CNNM1, CCDC136, CAMTA1, RRP15, BMPER, PDCD7, PAM, EPHA10, PRDM4, GPR137C, PTPRS, RETREG2, TTC21A, BICRAL, KCNAB1, CACNG7, GGPS1, GTF2H3, KANSL1L, BLTP3A, HTR1F, FBXW8, LIMK1, CYP2E1, ATRNL1, DHDDS, SYT12, ABCC5, ASS1, GRM5, UTP23, GRID2, RBM11, GDAP1, GRIK3, TAF5, ZNF618, MAGI1, EPB41L4B, SPIN1, CEND1, GAB2, RIMBP2, SIRT6, ABCA10, PLCXD3, CPEB3, SOHLH1, ZNF658, KCTD8, CERK, ADCY5, NOP58, COL4A1, INAFM1, DPYSL4, FGF12, NRSN1, OSGEP, MRAP2, TRO, SAMD5, BCL7A, ZC3H8, HSF4, UNC80, CDH12, CDKL2, LSM11, LIAS, PRMT8, MYO19, MDGA2, OXCT1, CNTNAP3, HPRT1, GGA2, SLC7A2, PGAP1, GRIK2, CEP15, AMMECR1, ADCY8, SLIT2, SCAMP1, COQ3, RYR1, TM2D3, GALE, CACNA1B, TDRD6, NARS1, TUBGCP5, SPTAN1, TSC1, VEGFB, DCAF1, EXTL2, LGI2, PHTF1, SLC29A1, TMEM17, GFPT1, CNTN4, EED, SLC45A1, MRPL4, PARP2, ZDHHC22, EEF1A2, RBFOX2, NUBPL, TMEM145, SMARCAL1, CHMP7, TBCEL, GTF3C3, ESRRA, KCNQ3, TNRC6A, TIAM1, NINL, CYP2U1, GOT1, RANBP17, AUH, SPTBN4, TMEM181, ITFG1, TRHDE, SLC6A15, LRP8, SLC44A5, NFASC, ADCY1, PCDH7, CDH9, NDUFS1, RNF175, TMEM230, SLC27A4, TSPYL2, GTF2IRD1, XKR4, QTMAN, ZNF233, CELF4, FRMPD4, OSBPL10, YPEL4, TRIM66, ADGRB1, FBXO41, GNAI3, RNF208, DAAM1, CIART, NT5C3B, B3GALNT1, PJVK, KIF5A, FBXO22, CD200, CAPRIN2, GPR19, CS, FNDC4, ELP1, SPOCK2, SCAMP5, TATDN3, TFIP11, OXR1, CKMT1A, DPY19L2, HDAC8, ATP13A2, PLXNC1, MAST1, DNAJA4, RND3, SLC8A3, SYT16, PPP2R5B, PPP1R3E, RGS4, RBMS1, SERINC1, PUS7L, HDAC5, IFT54, FLYWCH1, JAZF1, OSBP2, NXF1, GSAP, EHMT2, BTBD8, TCEAL2, ATP2B2, SLC25A42, SPTSSB, CISD1, COL19A1, YARS2, GEMIN7, BCAT1, SLC26A4, ABHD14A, TXLNG, TBC1D30, NCOA2, PTCH2, CDS1, GID4, MLYCD, ARMC6, UCHL3, SESN2, PRKAR1B, RAB3A, OPCML, SLITRK2, CAB39, MFSD8, SLC6A11, ADARB1, GPRASP1, ELFN1, COQ8A, CCDC91, GRK4, PLS3, MICU2, GRIP1, ABCA7, KLHL29, UNC79, RUNX1T1, MTG2, MFSD11, TNPO3, NPM2, TSHZ3, LRRC39, MGAT5B, EPB41, THSD7A, PTPRN2, EIF2AK3, SLC25A17, TLE2, CACNA2D2, ZFYVE27, CCDC7, ARL4D, UBAP1L, CHMP5, HSF2, RUBCN, B4GALT5, GPLD1, TOX3, GABRA4, INPP5F, ORC5, SERPINI1, ZCCHC9, CORO6, SNX27, RNF34, KCNK3, SUPV3L1, DNM1, RFPL2, DNAJC21, NNT, MACROH2A2, FAM43A, NAA35, RAB3IP, PCDH19, OLA1, SASS6, UFSP2, CASKIN1, TXLNB, NSF, TBC1D24, LHFPL5, TMEM91, PIK3CD, ACD, PRELID3A, FOXRED1, BPHL, MRE11, HGSNAT, EARS2, GREM2, ABCA6, NCEH1, NELL1, ESRRG, HCN2, TMEM14A, DSCAML1, RPH3A, ANKRD36, TRAPPC3, FSAF1, NAP1L2, PLAGL1, SPAG5, BEX1, CACNG3, STAT4, NDFIP1, CDON, UBA3, TBC1D9, DDX31, DLGAP2, TIMP2, FAAP100, SCN9A, ARMCX1, MYL6B, BRI3BP, CEMIP, NKAPL, NAT14, ADAMTS10, SNX10, ZNF502, ATCAY, IGLON5, SETBP1, MICAL2, CDHR1, MYO16, KCNIP1, CRACD, GSTA4, CSTF2, DGKE, PARM1, CHST2, GALNT7, SLC6A17, GNB3, DOCK11, PFKFB4, RDH13, INPP4B, TMEM35A, COCH, KCNMB2, PLCH2, GPR155, FREM1, TRIM37, SYN2, EIF3L, CAND2, MAFB, GRM1, PDE4A, SERGEF, RNFT2, MTUS2, EEF2K, SHC3, REPS2, ANXA6, FBXL12, GCNA, UBIAD1, RNF25, RELL2, NEIL1, SLC35G2, TMEM229B, MIGA2, SLC32A1, STAT5B, KCNK12, BBS5, BOLA3, GAS6, KCNAB3, ENDOG, OSBPL8, CALY, MFN1, PCLO, ZFYVE9, SLC12A5, SLC2A13, ZNF385A, TCF4, UBASH3B, FAM110B, EPHX4, MANBA, B4GALT6, SUCLA2, TRMT1L, RASD2, DYNLT2B, GDPD1, CNTN5, GNG4, DAPK1, IGSF3, ASXL3, SLC22A17, C2CD5, SYTL5, SLC7A8, FKRP, CLIP4, CDC42EP3, NRG2, ERO1B, HOOK2, RRN3, STMN3, PEX3, RP9, SLC38A1, PCYOX1L, GFM1, NUCB1, PCNT, SCN2B, UBE2O, MOSPD1, EIF5A2, RNF24, SIRT5, AHI1, TAOK3, USP13, TSPAN9, RAB11FIP5, MRPL10, EPHB2, GRIA4, SLC16A7, GREB1, TXNDC16, GLT1D1, DNASE1L2, BCL11A, RASGRF2, AKT1S1, RTN1, MAST2, ZNF540, NDRG4, FNDC10

Column: 41380_2022_1621_MOESM2_ESM.xlsx-S1-gene_sets-GABA2
Caption: All **1**  Supplementary tables
Genes (1472): KCNH5, THNSL1, PID1, ATP1A3, EEPD1, LNX1, DGAT1, ZNF385D, RIMBP2, HCFC1, BRI3BP, CACNA2D1, ABCA10, DNAJC9, FGF13, AP1B1, KBTBD7, DYNC1I1, RALGPS1, SREBF2, HDAC9, ZNF607, TM2D3, CHD3, RETREG2, FAM20C, ADCY5, PCIF1, ADGRA1, HCN2, HSPA13, CHPF, ABHD5, DNER, ZYG11B, ELP3, FXYD7, KBTBD6, TMEM178B, PRSS23, SCN2B, ATP6AP1, OAT, AKTIP, TIMP2, TCEAL5, C2CD4C, MAGEH1, CDH13, PCSK1N, GREM2, PTDSS1, CSDC2, NECAP1, WDR81, INA, RLIG1, AMIGO1, DEXI, IDH3B, KLHL42, TMEM196, CDKL2, ACVR2B, PDSS1, SARS2, AP5M1, CNTN1, MARCHF9, FBXL15, TEDC1, KIF5C, CCDC154, PNMA1, OSBPL8, RBFOX2, KCNT1, PCP4, TENT4B, ADAMTSL3, CBLN4, MTCL1, CAVIN4, CPSF3, SLC44A5, SCG5, TAF9B, USP11, GNG4, NSF, SLC23A2, SNU13, FAM3C, SYT3, EIF4E, SH3GL3, SDK1, BOD1, PODXL2, C6orf136, ZNF346, TMEFF2, ATP2B3, CDIP1, GFRA2, B3GAT1, POP7, ST6GALNAC6, STRAP, SLC22A17, EPHA3, SBK1, GPM6A, INPP5E, ACTR6, RASD2, NPTN, MYPOP, GNAO1, OXR1, DLX1, IQSEC3, PRKCE, RUSF1, TSPAN13, SLITRK3, TERF2IP, RELN, CHM, DYNLL2, GPR161, APP, GRWD1, LRWD1, ZMYND19, UNC5A, KCNAB1, PRRT1, NCAM2, URGCP, MANBAL, OSBPL10, RWDD2A, FNDC5, FARSB, RBSN, FXYD6, ST7, AMPD2, GRIK2, AMER3, HACD3, MAP1LC3B, RAB3A, FAM117B, PCBD1, CACNA2D2, MAGEE1, NIPA2, BEGAIN, LIN52, ALDOC, MAGI3, FBXO22, GPRASP2, PREPL, TMEM158, LRRTM1, ZDBF2, CRTAC1, CYP4X1, THRB, TOX2, TVP23A, DDN, TXNDC16, PTPN5, ZSCAN5A, OSBPL5, ADAM22, MRM2, NDN, NRSN2, MTRES1, GTF2E2, SPINT2, HIVEP3, NDFIP1, RPTOR, ACO1, SUPT3H, PURG, GTF2F1, GNL1, ANKH, EXOSC2, B3GLCT, RUNX1T1, SELENOI, N4BP2, GRID2, TMEM130, PLRG1, DNMT1, CDR2, PPME1, RGMB, ZFP82, PIK3R3, AARS1, CX3CL1, OPCML, PYGO1, TMEM127, GNB3, PXYLP1, SNAP91, FAXC, VPS16, SLC4A10, RFX5, LGI1, EIF1B, PDE4A, RNF139, ANKRD30BL, NYAP1, TCEAL2, PAK5, CACNA1G, PLPP7, BCL11B, DPH2, PEG10, PIGB, EGFR, NOP14, ELAVL2, DCTD, LSAMP, VOPP1, MCFD2, CACNG8, L3MBTL4, STARD13, NDRG3, C5orf22, PDE1B, PDRG1, SIPA1L2, PDE10A, PCLO, CCND2, MARCHF6, CACNG2, RUSC1, TOR1B, ST8SIA3, IGDCC3, ANKRD50, DNAH14, TMEM132B, YBX1, PPP5C, ME3, SLC45A1, JPH3, SYNGR1, RXRA, SNRK, ACTR10, SCAMP1, UBL4A, ARF3, HCN1, GSDME, KCNAB3, ZNF34, SPOCK3, DUSP19, NSG2, ATG9B, ZNF496, ALKBH4, ADISSP, RAB3C, ADCK2, DGKB, TMEM106B, PAICS, SLC35E1, PKIA, GPR137C, SARAF, NPM2, REEP2, EFNA5, UBXN8, DISP2, PTPRR, VRK1, STXBP1, CPNE7, KLHDC3, FOXRED2, CREB3, WNK3, NOP58, GNG2, MMP24, GPR176, NETO2, CDC5L, MAPK9, PITPNM2, PIP5K1B, CEP170B, MARCHF8, ABCB10, ABLIM2, RNF41, TRAF5, SULT4A1, PLXNA2, GFER, MCTP1, EIF2AK3, CUL1, EXOSC6, AIG1, CYRIA, SEC24C, EYA4, MBTPS2, HR, CRMP1, AFF2, UNC119, ARHGDIG, ADCY3, KCTD2, ENTPD3, CALY, OSTM1, PTPRO, CCK, PTPRE, FSTL5, ACSL3, DLK2, GRIK1, BTBD1, FBXO45, RIPOR2, ANKRD34A, FNDC4, GNAZ, FBXL16, TLE5, ZNF275, SHC3, SMIM13, REPS2, COL21A1, VSTM2L, GRIN2B, CEP85, DDX51, AADAT, PLCB4, ASIC1, TUNAR, SYNGR3, RNF187, TMEM74B, MAST1, LMNB2, RGS12, KLC1, ARL6IP1, CCDC136, BEND6, CNNM1, TRNP1, GNG3, ZNF557, ZNF641, TBCC, SRM, IGFBP5, TBC1D23, SLC2A13, TDRKH, ACTL6B, OBSL1, SMYD2, LHX6, ASTN1, SELENOT, ADRA1A, SCN3A, VMA22, THSD7A, HLF, DFFB, ATP6V0A1, VTI1B, MAGI1, KCNK12, SLC7A14, ADAM19, ABHD14A, FGF12, L3MBTL2, XPOT, COBL, USP13, SPPL3, CPSF4, RASGRF1, STIM1, SV2A, CORO2A, XXYLT1, MAP7D2, SLC29A1, GSS, CBL, DPYSL5, CLCN4, RFK, BACH2, PDIA2, IRS1, RBFOX3, KCTD8, TAF6, RND3, SEZ6, ADCYAP1R1, DNM3, CDIN1, PEG3, TMEM63C, DISP3, FBXO44, DNAJC6, HDGFL3, SETD1B, CYFIP2, BACE1, EPDR1, PHF2, LEO1, DGCR2, BEX4, KLC4, CIC, DOCK3, NAALAD2, MAP1LC3A, ATP2B2, KCNK3, G3BP2, SLITRK1, MEF2C, KIF5A, CPEB3, LRRC20, MTUS2, AHNAK2, YPEL3, RDH14, ZNF292, ZFP37, PCBP3, PRRC2B, CPT1B, SORCS3, NSG1, PUS7L, HPRT1, HDDC2, FRMPD4, RGS16, SYT11, EIF1AX, LRRC2, SCAMP5, USP20, NTNG1, PHYHIPL, TMEM229B, RAB2A, ARX, HS3ST5, SLC6A15, CITED2, GALNT14, RRP36, SAE1, CYGB, BCOR, REV3L, RAB27A, UNC13C, CCNG2, APLP2, NKRF, CHRNA4, MTMR6, PNMA8B, CNTN4, TSHZ2, PPWD1, ATP13A2, BTBD6, C1orf167, GRPEL1, RBM4, SCAI, MFN1, CIT, ELAPOR2, PRNP, ANKRD26, RPS6KA2, EBPL, GAD2, OPN3, ARNT2, USP22, B3GALT1, DGKD, PTPRM, YJEFN3, ABAT, FAM234B, SLC25A14, FAM110B, B4GALT5, UBE2QL1, CLVS2, CDH9, NFE2L1, STAT4, GDAP1L1, CDC42EP3, DTWD1, TMEM9, RAPGEF4, FAM217B, CPNE5, MFAP3, CHGA, CPNE2, SLC39A6, NAAA, PGM2L1, MAP3K21, BLCAP, TRIM24, KLHL29, NAP1L3, KIF3C, NRSN1, AMBRA1, NLGN1, LAMTOR3, ZBTB4, SSTR2, KCNQ5, TMTC2, CERS5, GABRB2, B4GALT6, LGALSL, BACH1, THY1, DENND5B, NR2F1, ATG9A, CNIH4, RTL5, CAMSAP3, BICRAL, ATP6V1C1, KARS1, HECTD2, LINGO2, MICU1, ZNF283, CDS1, ARL4C, ZNF512B, ELFN2, NFIX, RCCD1, SNCB, JAG2, CRACD, CSRNP3, WASF3, NALCN, MYO16, SRC, UBASH3B, LRRC4, CADM4, CELF3, USP38, INPP5F, SERPINI1, LYSMD4, TTYH3, NIPAL3, TUSC3, HTR1F, EFNB3, PRR12, CAND2, TMEM151A, GABRD, TRMT9B, CNTN5, IL34, MXRA7, MTSS1, GLRA3, MANEAL, NR2F2, RGS7, KITLG, FAM174A, AZI2, INSYN1, L2HGDH, SEPTIN3, PLS3, CELSR3, KCNA4, REEP5, CDK14, TBC1D24, NR1D1, NME4, NINL, CDC7, SLC1A6, CD99L2, SETD6, TIPE3, KCNT2, SEC23B, VAV2, PRPS1, IGF1, TBC1D25, PGAP2, INAFM2, TMEM132D, SLC6A17, KCTD13, RARB, LRRC8B, TATDN3, CLDND2, SLC12A5, GSTO2, SLITRK4, RTN3, CHMP7, CSK, CALB2, NPPC, DLG3, NOB1, HECTD3, SPAG5, AGBL5, SUSD1, CGREF1, FTO, AMOTL1, TMEM50B, RIMS2, PTPRN2, MGAT5, ENTREP2, TNPO2, GRID1, STRIP1, BMERB1, EPHA10, HARS2, ALDH5A1, BEX1, COPS7A, SFRP1, ITFG1, NOS1, NETO1, KIAA0513, KIAA1217, ZNF425, H1-0, FAM169A, CHRM3, VBP1, VDAC3, STMN3, SHROOM2, SYN1, CLVS1, TM7SF2, COL7A1, XKR4, CNRIP1, KAZN, HDX, ZNF608, KCNC2, EPHB1, TCF20, RAC3, GPR12, MEMO1, ADCK5, GGH, ITGA3, TTC39B, SERINC1, OSBPL3, SYT14, CNTNAP2, DERL1, AGPAT1, ROBO2, CACNA1C, KCNJ4, HPCAL1, STAC2, PPM1H, SYT12, WSCD2, KCNB1, ATCAY, CALM3, SIGMAR1, SYP, TMEM65, PRSS12, MTMR9, AAK1, NOMO1, RPIA, GSPT2, RHBDD2, SRSF12, BBC3, GREB1L, IGSF3, KLHL17, GPR63, ZNF74, RRAGD, WNT3, HCN3, LRFN3, GRIN2A, COLQ, STX3, SGSM3, CRAMP1, SHISA6, ZNF618, SLC39A3, GRIA4, TSTD2, REC8, SNX27, SLC26A11, GRIP1, AP3B2, NRXN3, SPRY4, EPB41L4B, SLC29A4, HS3ST1, TAFA5, PAK6, GPRASP1, CACNA1B, SGTB, PLCL2, SAMD4A, ACD, GPR27, ZDHHC22, RGS6, SPRYD3, SCN2A, MYT1L, MAPT, SERTM1, MED19, THAP11, GABRG2, AFAP1, ACVR1B, INSIG1, TTPAL, PLEKHO1, FBLL1, TMEM181, PLXDC1, RNF207, ZFR2, GIPC1, THRA, CLTB, ACLY, ATP8A2, GABBR2, SYT13, LUZP2, SEZ6L, OXCT1, UBQLN2, BCAR1, ZFP30, SEMA6D, PROX1, HRH3, ABI3BP, SAMD14, HOOK1, SLC24A3, SLC6A11, SLC35G2, TOX3, JADE1, MARCHF5, TAOK2, ST3GAL3, IMPDH1, KIFAP3, JAZF1, TTC28, ACBD5, PFDN2, PMEPA1, TIMM22, TMEM242, GNE, GRINA, MACROD2, HSP90AB1, SOBP, CLSTN1, LRRC39, ELOVL4, PCDH10, PANX2, CERS6, LMTK3, TSPYL4, CDK5R1, EIF4A2, TADA1, PLD3, ASMTL, PRMT8, FAT1, HOMER2, DCK, GRK3, RTN1, FAM174B, INTS14, NSMCE3, SEZ6L2, FREM1, TSPYL1, NPAS1, PGRMC1, SCRN1, ABCC1, TSPAN7, SEMA6B, COL25A1, TFR2, MIMS1, PRKN, ANO4, IFITM10, MLH1, PCDH8, DNAJC12, PDE8B, PAM, GABRA4, DCBLD2, ST8SIA5, TOMM40L, PLAGL1, SYT1, PRKAA2, FKBP1B, NPTXR, SF3B3, MAFB, LASP1NB, RNF214, ZNF197, ATMIN, CXADR, DGKE, ZNF525, RPH3A, GSTA4, RAB3B, H1-10, KDM2B, SLC7A8, SCG3, ZNF33B, PHF1, PANK1, GPHN, ISCA1, PIANP, PCSK2, ELAVL4, NMNAT2, CUTA, CNR1, SUCLA2, SMIM14, TCEAL6, TTBK1, GOT1, B4GALT3, MSH2, STS, TSPAN5, ZDHHC11B, GRIN1, MATR3, BRD3, PORCN, PFDN4, SEMA4F, KCNA3, TLE2, COQ3, ZNF696, GUCY1B1, GALNT17, FBXO41, ASIC2, GABRA1, MPP1, P2RX6, GSE1, AP1S2, HIRA, KCND2, LARP1, GALNT2, CD2BP2, SALL1, FGF14, SVOP, SNRPN, GLT1D1, NAPB, CD200, NPAS2, TMOD1, DDX25, ANAPC13, TMEM132A, TMEM59L, PACSIN1, CCNI, SLC9A6, SYTL5, C15orf61, ROBO1, NTN4, CLCN6, GOLGA6L4, TMEM151B, QTGAL, PCDH19, IFIT5, PLD5, HIVEP1, PPP2R5B, TMEM267, ELFN1, MARK4, SPOCK1, CHRM1, PRPF19, DKK3, DUSP26, GDPD5, PLCE1, KCNJ2, RAB11FIP1, MPPED1, TMEM25, CNTFR, RANBP17, EIF1AY, LRRTM2, KCNQ3, DOK6, SEC61A2, GLS2, MCF2, EHMT2, ZMAT4, MPV17, LRRC24, FAM171A2, APMAP, PNMA2, LPIN2, GPRIN1, TRIM36, RNF123, SS18L1, TACC2, MAN1A2, RANBP3, TMX4, CEP15, NR3C2, OBI1, CAMTA1, HTR2C, RAB3IP, BICDL1, ADGRL2, FAABTP, CHML, TRIM23, LETM2, LAMP5, LSM1, BMPER, EPB41L5, GALE, GALNT1, GRK6, SMARCA2, SLC24A4, FGF9, BRINP2, ZNF536, TMEM108, TGFB2, CLIP3, TMEM17, SMC1A, CARMIL3, ZNF527, ATP1B1, GNAS, DIRAS1, SRRM4, BTBD8, ATXN10, SCN9A, PELI3, PRKCZ, ARK2C, MYG1, CHST2, NEXMIF, B3GALNT1, RGS11, PJA1, PTPRD, LRRC4B, ZBTB16, TP53I11, MAPK8IP1, HYLS1, SHISA9, PCYOX1L, DLGAP3, FAM133A, GNAI1, MEGF8, DUSP4, CHRDL1, CDK5R2, FGF17, LYPD1, NRXN1, NXPH1, KIAA1191, NEURL1, SLC25A38, RCAN2, KLHL35, TCEAL7, KLHL12, LIN7B, ATP6V1A, CDHR1, VAMP2, C2orf80, FRS3, KCNJ3, RAB24, BEX2, MRFAP1L1, DALRD3, GNAL, PLXNA4, POLB, ASIC4, ERO1A, LY6H, LAMA5, SMIM15, PCDH11X, ADARB2, DIABLO, LRRN3, CHL1, DDR2, TMEM97, FNBP1L, SETBP1, RIMKLA, TMEM200C, CDK8, DSCAML1, CCNH, PCYOX1, VIP, PARP2, PPP1R11, DLGAP4, TTLL1, C20orf203, POLH, LGI2, BCL7A, NOL4, RERG, ALCAM, AMH, ACHE, USP51, KCNMB2, TENM2, DDX23, ARL6IP5, CCDC107, CDIPT, SH3RF3, HPCAL4, DDX24, MED29, NELL1, PDHX, IGLON5, KIT, FRY, MAPK8, RAI1, SMYD5, CNTNAP4, CRH, EXOSC7, CHD5, NBL1, KIFBP, RCN2, B3GALT2, NFIB, MPP2, SCOC, OSBP2, SUPT16H, DAB1, PLCXD3, NYAP2, ZDHHC18, CKMT1A, RANBP6, SYNPR, TRMT10C, SCRT1, ACOT7, RRP15, VWC2, BCAT1, KCNIP1, SLC5A3, RNF6, RIMS3, C1QTNF4, RIMS4, JAK2, RNFT2, CADM3, REEP1, NRXN2, CPNE9, CAPN5, LPCAT1, NCAM1, SPIRE2, SNX10, CCDC184, ESRRG, TAC3, RNF180, NCAPH2, LSM14B, KCNC1, RBMS3, PPP2R1A, MORN4, DDA1, SCG2, MATCAP2, RHBDL1, ZNF502, SSBP2, TLCD3B, CCDC148, APBA1, TMEM14A, LRTM2, FBXO27, PTPRT, SRRM3, KIF1A, PCDH11Y, SAMD10, RAB8B, GRIP2, DNAJB9, CNIH1, VMA21, RUNDC3B, IFT52, SLC6A1, CADM2, CAMKV, SLC2A8, NHS, UCN, ANK1, EBP, NLGN2, AARS2, EXTL3, ZNF554, SESN2, CXXC4, ANAPC4, IL1RAPL1, ATRN, GPLD1, MRAP2, PRIM1, TMEM35A, PRELID3A, CEND1, SLC32A1, WWP1, CAMK2N2, NAP1L5, PNMA8A, PGAP4, CMPK1, NRIP3, VSTM2A, ATP6V0E2, GPSM1, TMEM179, NECAB2, PTP4A3, TUBB2A, GRIN3A, UNC5D, GSK3B, RNF175, NT5M, DOK4, SEL1L3, DIPK1A, GPR158, CACNG7, ELAVL3, ABTB3, OSBPL2, YWHAG, UBTD2, TENM3, CDKN2D, GAD1, PAK3, JPT1, ATP11C, NDUFAF1, BPNT2, CDH8, OBSCN, RAB37, HOOK2, IRGQ, FAIM2, ZCCHC12, SOX15, ABCC8, PKP2, SOCS5, SPOCK2, ZNF182, CAMLG, VGF, MRPS2, PVR, RFX7, NUDT11, EPHB2, CELF4, RAB6B, MGAT4C, ADAM33, GARNL3, CHRNB2, PGAM1, PCGF5, DCAF4, CDC50A, BICD1, VWA5A, PDZRN3, ENTPD4, LMTK2, CACNA1D, NRG2, SLC35F1, RGS2, TOM1, AMPH, CBLN2, FNDC10, ZNF540, CKAP4, TMEM145, KIAA1549L, MOAP1, PIF1, SLC25A12, CNTNAP5, TAGLN3, USP27X, PTPRN, SLC8A3, ZNF566, CBX7, SLC4A3, CLCN3, LRRC59, DHRS11, SEMA6C, GPR155, CDH10, CXCL14, SLC27A5, COL12A1, RIMS1, IGFL4, SVEP1, KCND3, DBP, CNEP1R1, PRPSAP1, HNRNPH2, PPP1R2, CPLX2, LRFN1, PEX11A, CBX1, KCNS2, KCNH2, TSPYL2, NIPSNAP1, CCSAP, LRRTM3, TMEM91, LAMA3, SST, AHI1, NPY, ZNF534, SDK2, DCX, LAPTM4B, LRRC17, ZNF426, SYN2, L1CAM, CLSTN3, GPRASP3, RNF150, ADGRL1, HYOU1, DIPK1B, DTD1, KIDINS220, SLC7A2, ARID1B, FRRS1L, ANKRD30B, ACSL4, INPP4B, KCNC4, ERBB4, MYO15A, PITPNM3, JMJD8, PLCB1, FRAS1, MXD4, ECE2, AP3M2, AMMECR1, TRIM3, PLPPR5, TRERF1, TCF4, ATP6AP2, PARM1, ANKRD6, KIF21A, CDO1, RBAK, PHF5A, YEATS4, COCH, UPP1, BEX5, SORCS1, SPCS2, HRH2, METTL22, MAP3K13, HDAC10, EEF1A2, STK11, GPR61, ATP6V1B2, MAST2, TMEM201, MRAS, SLC38A1, PDIA5, SLC41A3
